Source: Rummagene, which extracts columns of genes from supplementary tables. Genes are given as human symbols even where the study used another organism, and not in the table's order.

Genes (266): ABAT ABCA10 ABCB5 ABCC2 ACSM2A ADAMTSL1 ADAMTSL4 ADAMTSL5 ADGRA1 ADGRB1 ADGRF5 ADGRG3 AHR AKAP10 AKAP6 ALDH16A1 ALK ANK2 ANKMY1 ANO5 AOX1 APMAP ARAP2 ARAP3 ARFGEF2 ARHGEF10 ARL3 ARSB ASIC2 ATF5 ATP10B ATP6V0E1 ATP9A BNC2 BOD1L2 BPTF BSN BTN1A1 C14orf119 C3AR1 CACNA1I CALHM3 CAPN15 CASKIN1 CD80 CDH18 CDKN2A CFTR CHRD CIC CITED2 CLEC1B CNTN1 COL18A1 COL27A1 CSMD2 CSMD3 CUL2 DCDC2 DDX53 DNAH17 DNAH3 DNAH6 DRC7 DTNA EDN3 EFCAB6 EIF4A2 ELL3 EMILIN2 ENGASE ENPP1 ENTREP3 EP400 EPHA7 EPPK1 EXTL3 FAM114A2 FAM120B FAM133A FIZ1 FKBP6 FMN1 FN1 FN3KRP FREM1 GALNTL5 GARRE1 GDF10 GGN GON4L GPR52 GRIA4 GZMK HNRNPH1 HOXA3 HSP90AB1 HUWE1 IFIT5 INPP5F INSC KANK1 KCNK5 KCNQ5 KDM6B KIF17 KIF21A KIF7 KRAS KRTAP24-1 LFNG LIMD1 LOXHD1 LRIT1 LRP2 LRRK1 LZTS2 MACF1 MAN2A2 MCM3 MED14 MEP1A MLXIPL MPPED2 MTR MUC16 MUC22 MUC4 MUC5B MYH7B MYH9 MYO1H NAALADL2 NABP2 NAPSA NEFM NEO1 NFIX NIPAL2 NKAP NLRP8 NOA1 NOBOX NOL4L NOTCH3 NPAT NR4A1 NRAP NUP160 ODF2 OPCML OR10X1 OR2T11 OR51G2 OR5D16 OR5H14 OSBPL5 OSR1 OXR1 PBRM1 PCDH12 PCDH17 PDE4A PDE4B PDZD8 PEAK3 PFKFB2 PHIP PIGC PIWIL1 PKD2L1 PLA2R1 PLCB4 PLCG1 PLEKHH2 PLXNA1 PODXL2 POLR1A PRDM12 PRKCA PRKCQ PRKD1 PRR22 PRRC1 PRSS27 PRUNE2 PTGFRN PTPRD PTPRG PTPRT PUF60 QSOX1 RAB11FIP5 RBBP8 RBMXL2 RDX REC8 RFX5 RYR3 SATL1 SCAMP4 SCG2 SCN5A SEC13 SELP SEMA5B SERPIND1 SETD1B SGSM3 SIPA1L2 SLC22A10 SLC27A6 SLC6A9 SMC1B SMO SMOX SOD1 SPATA7 SPRY4 SRCIN1 SREBF1 ST18 STAG3 STARD9 STK10 SUPT3H SUSD3 SYNE1 TAS1R1 TCF7L1 TDO2 TDRD6 TECTA TENM2 TERT TGFBR3L TMEM185B TNF TNFAIP3 TNKS TNN TP53 TSNARE1 TSNAXIP1 TTC21B UBASH3A UBE3C UBR7 USP9X VCL WASF2 WDFY4 WWP1 ZDHHC23 ZMYM4 ZMYND15 ZNF16 ZNF217 ZNF404 ZNF462 ZNF518B ZNF521 ZNF609 ZNF646 ZNF837 ZSCAN5A
Column: 41467_2024_52176_MOESM4_ESM.xlsx-RPE1_WES_Mutations-Hugo_Symbol

Genes (223): AAAS ABCC4 ADA ADISSP ALDH1B1 ANP32B ANTXR1 AP5S1 ARHGAP11A ATF1 AVEN B3GLCT B4GALNT1 B9D1 BAG2 BANF1 BCAS2 BIRC5 BLMH BRIP1 C1QBP C6orf52 CABYR CALD1 CBS CCDC34 CCDC59 CCNB1 CDC26 CDCA4 CDYL CENPS CEP19 CERS1 CHST10 CIBAR1 CLIC4 CLMB COIL COL4A1 COL4A2 COQ2 CSNK2A1 CUL4A DCLRE1B DCTD DEK DIMT1 DNAAF9 DSCC1 DTD1 EEF1E1 EEF1G EGFL7 EID3 EIF3A EIF3G ELAC2 ELP3 ENAH ERFE EXOSC8 FARS2 FASTKD2 FBXO27 FECH FLYWCH2 FMNL3 FSCN1 FTH1 FXN GART GEMIN5 GINS1 GLI1 GNA13 GSTZ1 GTF2H1 GTPBP8 GXYLT2 HEATR6 HIGD2A HMGB1 HMOX1 HNRNPC HSP90AA1 HYLS1 HYPK IARS1 INTS2 ITGAE ITPA ITPRIP KATNAL1 KPNA3 KPNB1 L3HYPDH LARP4 LTV1 LY6K LYAR LYRM4 MCRS1 MELK MEMO1 MGA MIX23 MPDU1 MPDZ MRPL11 MRPL13 MRPL18 MRPL35 MRPL4 MRPS23 MSANTD3 MSRB3 MT1X MTBP MTHFD1L MTIF2 MYH10 MYO5A NAA50 NBPF3 NCS1 NEIL3 NLE1 NOC3L NOP10 NOP56 NPM3 NQO2 NRBP1 NRDE2 NUFIP1 NUP88 NXN NXPE3 NXT1 OSBPL1A PBK PCCB PES1 PET117 PHF5A PKIG PKN3 PMP22 POLE3 POLR1E POLR3C PRAME PRMT3 PRNP PRR11 PSMA4 PSMB1 PSPH PXDN R3HCC1L RAB3IL1 RABEPK RAC3 RACGAP1 RAD51C RARG RGS20 RNF6 RPAP3 RPL10A RPL22L1 RPL24 RPL26 RPL35A RPL9 RPS17 RPSA RRAS2 SCCPDH SCML2 SEMA6B SERBP1 SHC1 SHLD2 SHMT1 SIKE1 SIVA1 SKA2 SLC25A32 SLC38A6 SLIRP SNRPB SOX12 SPART SPATS2 SPHK1 SRXN1 SS18 SUGT1 SWI5 SYDE1 TAF4B TARBP2 TEAD2 TOP1MT TRIM37 TRMO TRMT5 TTC7B TUBA1C TUBB6 TUSC3 USP13 USP32 WBP4 WDR4 WDR41 WDR43 XPO4 XRN2 YAP1 ZCCHC24
Column: 41467_2024_52176_MOESM13_ESM.xlsx-Supp_Table_11_-_List_genes_DepM-Gene_name

Paper: PMC11385192
